Gene lists read by software from the paper's tables and supplementary files (Rummagene). Names were converted to human gene symbols, whatever the organism studied; row order is not kept.

Genes (166): AGR3 DYNLT2B COL5A1 LRRC23 BBOF1 MMP7 COL21A1 BCAT1 DNAH12 KIF20A MGLL ODAD1 JUNB CD69 H2BC9 IL7R FZD7 H2AC6 INHBA HMCN1 FAM216B IGFBP3 CFAP126 ADAMTS6 IGF1 CFAP45 ZNRF3 PAPSS1 PGR AKAP14 SOSTDC1 FANK1 CCDC146 IGFBP2 DNAH5 SCGB2A2 DNAAF3 PTGDS SPOCK1 ADM HSD11B2 SLC15A2 BEX2 RIBC2 FOXJ1 CFAP206 ZMYND10 SULF2 GPX3 AGR2 SPMIP6 ENDOG SPAG1 THY1 SLC1A4 CFAP300 TEKT1 VMP1 DNAI7 CYP4B1 CILP ADAMTS8 DNAI2 PDGFD CBX7 SPAG17 P2RY14 DNAH9 SOX9 RSPO3 CDHR3 EGR2 UBE2T H1-2 TEKT2 EDN3 IQUB KIF11 HTR2B ASPN BEX1 TOP2A FBXO15 CFH CEL DNAI4 CFAP43 RASSF2 ROPN1L PLCB4 FN1 FAM81B CTSV LRRC10B CFAP53 ORM1 CFAP52 TAC1 MGST1 CCDC81 ENKUR ZMYND12 DNAAF6 ANLN BIRC3 DNAAF1 TTC29 MORN2 ACSL5 THBS2 SLC26A2 CFAP107 DNALI1 CCDC78 SCGB1D2 CCN2 CCNA1 CDC20B CCN1 RIIAD1 ADAMTS1 RRM2 DNAI3 SLC26A7 CFAP263 SERPINA6 CHL1 GMNN H2BC5 SPA17 DYNLRB2 KIF4A RPGR KCNS3 LPAR3 NME5 WIF1 IGSF10 RSPH1 MS4A8 OVGP1 MDH1B NR3C2 RSPH9 DNAAF4 H2BC21 KCNE1 SCGB2A1 DYDC2 ANAPC4 CCL2 GNLY RSPH4A KIAA1210 MORN5 CFAP184 GEM PBK PROS1 ADAM12 SOCS3 APOD SFRP4 HERC5 CFAP96 ENPP3
Column: 12905_2020_1156_MOESM3_ESM.xls-Sheet1-Nodes
Caption: the relationships among proteins that the DEGs are known to encode. A total of **3**  Additional file 3: Table S2. Results of topological properties analysis for nodes in PPI network

Genes (8): PBK HTR2B TOP2A LPAR3 EGR2 EDN3 TAC1 RRM2
Column: 12905_2020_1156_MOESM5_ESM.xls-Sheet1-gene
Caption: total of 96 drug–gene interactions were obtained, including 94 drugs and eight genes (Fig. **5**)  Additional file 5: Table S4. The obtained drug-gene interactions information from GDIdb database

Paper: PMC8194000
